Source: Rummagene, which extracts columns of genes from supplementary tables. Genes are given as human symbols even where the study used another organism, and not in the table's order.

Genes (5): FOXP3, WAS, MAGT1, BTK, SH2D1A
Column: fimmu-14-1111777.nxml--IEIs
Caption: deficiency with increased susceptibility to EBV-infection and N-linked glycosylation defect (XMEN), X-CGD, and WAS. **Table 1**  List of the known IEIs with CRISPR-Cas technology has been applied in their studiesCD40LGBTKSH2D1AJAK3RAG2IL2RGIL2RG, RAG2FOXP3MAGT1CYBBWAS

Genes (9): FOXP3, IL2RG, RAG2, BTK, CD40LG, WAS, MAGT1, CYBB, JAK3
Column: fimmu-14-1111777.nxml--Genes

Paper: PMC10083256
